Source: Rummagene, which extracts columns of genes from supplementary tables. Genes are given as human symbols even where the study used another organism, and not in the table's order.

Genes (426): AAAS, AARS1, AASS, ABAT, ABCD1, ABHD12, ABHD5, ACAD9, ACADM, ACADVL, ACAT1, ACOX1, ACTA1, ADAMTSL2, ADSL, AGA, AGL, AGPS, AGRN, AHI1, AIFM1, AIMP1, AK2, ALDH3A2, ALDH4A1, ALDH5A1, ALDH7A1, ALDOA, ALDOB, ALG1, ALG12, ALG2, ALG3, ALG6, ALG8, ALG9, ALMS1, ALPL, AMACR, AMT, ANO5, ANTXR2, AP1S2, APTX, ARFGEF2, ARG1, ARHGEF9, ARL13B, ARSA, ARSB, ARSL, ARX, ASL, ASPA, ASPM, ASS1, ATM, ATP5F1E, ATP6V0A2, ATP7A, ATP7B, ATR, ATRX, AUH, B4GALT1, B4GALT7, BBS1, BBS2, BBS4, BBS7, BCKDHA, BCKDHB, BCOR, BCS1L, BLM, BRAT1, BSCL2, BSND, BTD, CA2, CA8, CASK, CBS, CC2D1A, CC2D2A, CDH23, CDK5RAP2, CDKL5, CEP152, CEP290, CFTR, CHAT, CHRND, CHRNE, CHRNG, CHST14, CILK1, CLCN1, CLCN7, CLCNKB, CLN3, CLN5, CLN6, CLN8, CLRN1, CNTN1, CNTNAP2, COA5, COG1, COG7, COG8, COL18A1, COL6A1, COL6A2, COL6A3, COQ2, COQ8A, COQ9, COX10, COX15, COX6B1, CPAP, CPT1A, CPT2, CSTB, CTDP1, CTNS, CTSA, CTSD, CUL4B, CYB5R3, CYP27A1, CYP7B1, DAG1, DARS2, DBT, DCX, DDC, DDX11, DGUOK, DHCR24, DHCR7, DLD, DMD, DNAJC19, DOK7, DOLK, DPAGT1, DPM1, DSP, DYM, DYNC2H1, EIF2AK3, EIF2B1, EIF2B2, EIF2B3, EIF2B4, EIF2B5, EMD, EPM2A, ERBB3, ESCO2, ETFA, ETFB, ETFDH, ETHE1, FA2H, FAH, FAM20C, FASTKD2, FGFR3, FH, FHL1, FKRP, FKTN, FLNA, FLVCR2, FOLR1, FOXRED1, FUCA1, FXN, GAA, GALC, GAMT, GAN, GATM, GBA1, GBE1, GCDH, GCSH, GFM1, GJC2, GK, GLB1, GLDC, GLE1, GM2A, GNE, GNPAT, GNPTAB, GNS, GPC3, GPHN, GTF2H5, GUSB, HADH, HADHA, HADHB, HCCS, HESX1, HEXA, HEXB, HGSNAT, HIBCH, HLCS, HPD, HPRT1, HSPG2, HYCC1, IDS, IDUA, IFT80, IGBP1, IGF1, INPP5E, INVS, ITGA7, IVD, KCNJ1, KDM5C, KIFBP, L1CAM, L2HGDH, LAMP2, LARGE1, LIFR, LINS1, LMNA, LRPPRC, MAN2B1, MANBA, MCOLN1, MCPH1, MED12, MFSD8, MGAT2, MID1, MKKS, MKS1, MLC1, MLYCD, MMAA, MMAB, MMACHC, MMUT, MOCS1, MOCS2, MOGS, MPDU1, MPI, MRE11, MRPS16, MRPS22, MTHFR, MTM1, MTR, MTRR, MUSK, MVK, MYO7A, NAGA, NAGLU, NAGS, NDST1, NDUFS1, NDUFS2, NDUFS3, NDUFS4, NDUFS6, NDUFS7, NDUFS8, NDUFV1, NDUFV2, NEB, NECTIN1, NEU1, NHLRC1, NPC1, NPC2, NPHP1, NPHP3, NPHP4, NSDHL, NUBPL, NUP62, OCLN, OCRL, OFD1, OPHN1, OSTM1, OTC, P3H1, PAH, PAK3, PANK2, PC, PCCA, PCCB, PCDH19, PCNT, PDHA1, PDHB, PDHX, PDP1, PDSS1, PDSS2, PEX1, PHF6, PIGA, PIP5K1C, PKLR, PLA2G6, PLP1, PMM2, PNKP, PNPO, POMGNT1, POMT1, POMT2, PPT1, PQBP1, PRF1, PSAP, PTH1R, PTS, QDPR, RAB23, RAB27A, RAB39B, RAB3GAP1, RAB3GAP2, RAB40AL, RAPSN, RARS2, RBM10, RBM28, RELN, RFT1, RNASEH2A, RNASEH2B, RNASEH2C, RNASET2, RPGRIP1L, RPS6KA3, RRM2B, SAMHD1, SCO1, SCO2, SCP2, SDHA, SDHAF1, SELENON, SGSH, SIL1, SLC12A1, SLC12A6, SLC16A2, SLC17A5, SLC22A5, SLC25A15, SLC25A19, SLC25A20, SLC25A22, SLC26A2, SLC35A1, SLC35C1, SLC35D1, SLC37A4, SLC6A8, SLC7A7, SLC9A6, SMC1A, SMN1, SMPD1, SNAP29, SRD5A3, STIL, STRA6, STX11, STXBP2, SUCLA2, SUCLG1, SUMF1, SUOX, SURF1, TAT, TCN2, TH, TIMM8A, TMEM216, TMEM67, TPP1, TRIM32, TRIM37, TSEN2, TSEN34, TSEN54, TSFM, TSPYL1, TTC19, TUBA8, TUFM, UBA1, UBR1, UNC13D, UQCRB, UQCRQ, UROS, VIPAS39, VLDLR, VRK1, WDR62, WNT3, WNT7A, XPNPEP3, YARS2
Column: 13023_2018_763_MOESM1_ESM.xls-Table1-HGNC_GENE
Caption: The selected couples were analyzed with targeted exon enrichment and NGS analysis. The MPIMG-**1**  List of the 430 genes investigated in the couples. Additional file listing the 430 genes for severe AR and XL disorders investigated in the couples (XLS 142 kb)

Genes (425): AAAS, AARS1, AASS, ABAT, ABCD1, ABHD12, ABHD5, ACAD9, ACADM, ACADVL, ACAT1, ACOX1, ACTA1, ADAMTSL2, ADSL, AGA, AGL, AGPS, AGRN, AHI1, AIFM1, AIMP1, AK2, ALDH3A2, ALDH4A1, ALDH5A1, ALDH7A1, ALDOA, ALDOB, ALG1, ALG12, ALG2, ALG3, ALG6, ALG8, ALG9, ALMS1, ALPL, AMACR, AMT, ANO5, ANTXR2, AP1S2, APTX, ARFGEF2, ARG1, ARHGEF9, ARL13B, ARSA, ARSB, ARSL, ARX, ASL, ASPA, ASPM, ASS1, ATM, ATP5F1E, ATP6V0A2, ATP7A, ATP7B, ATR, ATRX, AUH, B4GALT1, B4GALT7, BBS1, BBS2, BBS4, BBS7, BCKDHA, BCKDHB, BCOR, BCS1L, BLM, BSCL2, BSND, BTD, CA2, CA8, CASK, CBS, CC2D1A, CC2D2A, CDH23, CDK5RAP2, CDKL5, CEP152, CEP290, CFTR, CHAT, CHRND, CHRNE, CHRNG, CHST14, CILK1, CLCN1, CLCN7, CLCNKB, CLN3, CLN5, CLN6, CLN8, CLRN1, CNTN1, CNTNAP2, COA5, COG1, COG7, COG8, COL18A1, COL6A1, COL6A2, COL6A3, COQ2, COQ8A, COQ9, COX10, COX15, COX6B1, CPAP, CPT1A, CPT2, CSTB, CTDP1, CTNS, CTSA, CTSD, CUL4B, CYB5R3, CYP27A1, CYP7B1, DAG1, DARS2, DBT, DCX, DDC, DDX11, DGUOK, DHCR24, DHCR7, DLD, DMD, DNAJC19, DOK7, DOLK, DPAGT1, DPM1, DSP, DYM, DYNC2H1, EIF2AK3, EIF2B1, EIF2B2, EIF2B3, EIF2B4, EIF2B5, EMD, EPM2A, ERBB3, ESCO2, ETFA, ETFB, ETFDH, ETHE1, FA2H, FAH, FAM20C, FASTKD2, FGFR3, FH, FHL1, FKRP, FKTN, FLNA, FOLR1, FOXRED1, FUCA1, FXN, GAA, GALC, GAMT, GATM, GBA1, GBE1, GCDH, GCSH, GFM1, GJC2, GK, GLB1, GLDC, GLE1, GM2A, GNE, GNPAT, GNPTAB, GNS, GPC3, GPHN, GUSB, HADH, HADHA, HADHB, HCCS, HESX1, HEXA, HEXB, HGSNAT, HIBCH, HLCS, HPD, HPRT1, HSPG2, HYCC1, IDS, IDUA, IFT80, IGBP1, IGF1, INPP5E, INVS, ITGA7, IVD, KCNJ1, KDM5C, KIFBP, L1CAM, L2HGDH, LAMP2, LARGE1, LIFR, LINS1, LMNA, LRPPRC, MAN2B1, MANBA, MCOLN1, MCPH1, MED12, MFSD8, MGAT2, MID1, MKKS, MKS1, MLC1, MLYCD, MMAA, MMAB, MMACHC, MMUT, MOCS1, MOCS2, MOGS, MPDU1, MPI, MRE11, MRPS16, MRPS22, MTHFR, MTM1, MTR, MTRFR, MTRR, MUSK, MVK, MYO7A, NAGA, NAGLU, NAGS, NDST1, NDUFAF5, NDUFAF6, NDUFS1, NDUFS2, NDUFS3, NDUFS4, NDUFS6, NDUFS7, NDUFS8, NDUFV1, NDUFV2, NEB, NECTIN1, NEU1, NHLRC1, NPC1, NPC2, NPHP1, NPHP3, NPHP4, NSDHL, NUBPL, NUP62, OCLN, OCRL, OFD1, OPHN1, OSTM1, OTC, P3H1, PAH, PAK3, PANK2, PC, PCCA, PCCB, PCDH19, PCNT, PDHA1, PDHB, PDHX, PDP1, PDSS1, PDSS2, PEX1, PHF6, PIGA, PIP5K1C, PKLR, PLA2G6, PLP1, PMM2, PNKP, PNPO, POMGNT1, POMT1, POMT2, PPT1, PQBP1, PRF1, PSAP, PTH1R, PTS, QDPR, RAB23, RAB27A, RAB39B, RAB3GAP1, RAB3GAP2, RAB40AL, RAPSN, RARS2, RBM10, RBM28, RELN, RFT1, RNASEH2A, RNASEH2B, RNASEH2C, RNASET2, RPGRIP1L, RPS6KA3, RRM2B, SAMHD1, SCO1, SCP2, SDHA, SDHAF1, SELENON, SGSH, SIL1, SLC12A1, SLC12A6, SLC16A2, SLC17A5, SLC22A5, SLC25A15, SLC25A19, SLC25A20, SLC25A22, SLC26A2, SLC35A1, SLC35C1, SLC35D1, SLC37A4, SLC6A8, SLC7A7, SLC9A6, SMC1A, SMN1, SMPD1, SNAP29, SRD5A3, STIL, STRA6, STX11, STXBP2, SUCLA2, SUCLG1, SUMF1, SUOX, SURF1, TAFAZZIN, TAT, TCN2, TH, TIMM8A, TMEM216, TMEM67, TPP1, TRIM32, TRIM37, TSEN2, TSEN34, TSEN54, TSFM, TSPYL1, TTC19, TUBA8, TUFM, UBA1, UBR1, UNC13D, UQCRB, UQCRQ, UROS, VIPAS39, VLDLR, VRK1, WDR62, WNT3, WNT7A, XPNPEP3, YARS2
Column: 13023_2018_763_MOESM1_ESM.xls-Table1-ENSEMBL_ID

Genes (6): ACADVL, APAF1, BRAT1, COQ2, PALLD, UNC13D
Column: 13023_2018_Article_763.nxml--Gene_OMIM

Paper: PMC5787287
